Paper: PMC11150407 (part 28 of 37)
Gene lists read by software from the paper's tables and supplementary files (Rummagene). Names were converted to human gene symbols, whatever the organism studied; row order is not kept.

Column: 41467_2024_48953_MOESM6_ESM.xlsx-Table_S3-5-Unnamed_67
Genes (256): ABL1, ACADVL, ADCYAP1, ADH4, ADRB3, AGER, ANAPC10, ANAPC13, AP1M1, AP2M1, ARAP3, ARHGEF4, ARHGEF7, ARPC3, ARSJ, ATF4, ATG5, ATM, ATP5IF1, ATP6V1C2, BAG1, BCL2L2, BCL6, BDKRB2, BIRC2, BIRC3, C3, C6, C9, CACNA1A, CACNA1G, CACNB3, CACNG8, CAD, CAMK2B, CARM1, CBL, CCL25, CCNB1, CCR2, CD14, CD44, CD79A, CDC45, CDH12, CDK1, CDK2, CDS1, CENPK, CFLAR, CGA, CHKB, CLTB, COL4A4, COX10, COX7A2L, CTNNA2, CTSW, CXCL1, CXCL2, CYP2C19, CYP2R1, DCN, DDX5, DIS3, DUSP4, DUSP6, ECHS1, ELL, ERCC2, F8, FARP2, FGF8, FN1, FST, FYN, GABRA4, GATA4, GJA3, GNA13, GNAI1, GNAQ, GNB4, GNGT1, GNPNAT1, GPT, GRB2, GTF2H4, H2AC18, H2BC5, H3-5, H3C1, HDAC1, HDAC6, HEY2, HLA-DPA1, HLA-DPB1, HSPBP1, ID1, IFNA10, IGF1R, IKBKE, IKBKG, IL12B, IL1RN, ILK, INPP5A, IRAK4, IRF8, IRS1, ITGAL, ITGB4, ITGB8, JAK2, JUN, JUNB, KAT2A, KCNC3, KCNMB2, KL, KLC4, KRAS, LAMA2, LILRB3, LOC102724197, LYN, LYVE1, MAG, MAN1B1, MAPK1, MAPK3, MAPK9, MAPKAP1, MCM3, MEF2C, MEN1, MLST8, MMP14, MT-CO3, MT1M, MYH3, MYLK, NAA40, NCOA1, NCOA2, NDUFB6, NDUFC2, NDUFS2, NFATC1, NFATC4, NFYA, NR3C1, NRP1, NRTN, OPRD1, OR1G1, OR2AG2, OR52A5, OSMR, PAFAH1B1, PDC, PDE2A, PDE6A, PDE6D, PDK1, PGM1, PIK3C3, PIK3CB, PIK3CG, PIP5K1B, PLBD1, PLCG2, PLPP1, PLXNA4, PNLIPRP2, POLRMT, PPARG, PPAT, PPP2R5B, PRDX5, PRKACB, PRKD1, PRKD3, PSMA8, PSMB4, PSMB6, PSMB7, PSMD10, PSME1, PSME2, PSME3, PSMF1, PTEN, PTPRF, PTPRG, RAC1, REL, RGS5, RGS8, RHEB, RHOA, RHOB, RNGTT, RPL19, RPL35, RPL39, RPL4, RPL7, RPS15, RPS27A, RRAS2, SCP2, SDC4, SFN, SHC4, SIGLEC1, SIN3B, SIRPA, SKA1, SKP2, SLC24A3, SLC6A7, SLC7A6, SLC8A1, SNAI1, SOCS1, SOS1, SOX6, SPI1, SRC, SRSF11, STAG2, STAT5A, STMN1, SUFU, SUGP1, TAB2, TACR2, TBK1, TCF3, TERT, TF, TIMM22, TLK1, TMED10, TUBGCP3, UBA2, UBC, VAV2, VAV3, VHL, VPS4B, WNT6, YWHAE, ZNF23, ZNF496

Column: 41467_2024_48953_MOESM6_ESM.xlsx-Table_S3-5-Unnamed_68
Genes (253): A2M, ABCB4, ABL1, ACAA1, ADH5, ADH6, ADRB1, AHCTF1, ANP32A, ANXA3, AP1S3, APOE, ARHGEF2, ARHGEF4, ARPC1B, ARSG, ATP6V0A2, ATP6V0A4, AVPR2, BCL2, BIRC3, BLK, BLOC1S3, BRAF, BTLA, C7, CACNA1C, CALU, CAMK4, CANX, CBL, CCKAR, CCNB1, CCNE1, CCR1, CCR5, CDH24, CDKN1A, CEBPA, CEBPB, CENPL, CHKA, CHUK, CLDN11, CLDN16, CLDN8, CLIP1, CLTA, CLTCL1, CMKLR1, COL6A2, COPA, COX6B1, CP, CSHL1, CTNNA2, CTSO, CTSS, CUL1, CUL7, CXCL8, CYCS, CYP11A1, DCTN2, DEFB134, DIDO1, DLG1, DMD, DNM2, DUSP3, DUSP4, EDN1, EIF4G1, FADD, FCGR1A, FGF2, FGF9, FGFR2, GABRA3, GGT1, GNAI2, GNAI3, GNAS, GNRH2, GP5, GPR27, GPR84, GPX1, GRB7, GRK2, GSK3B, GUCY1B1, H3-3A, HBEGF, HCK, HDAC2, HEY2, HNRNPA0, HRAS, HRK, HTR6, IFNAR2, IKBKB, IKBKG, IL12A, IL18, IL6R, IL7R, IMPA1, ITGAV, ITGB3, ITGB5, JAK2, JAK3, JUN, KAT5, KCNC4, KCNJ5, KCNMB3, KCNT1, KHK, KIF3C, KLF10, KRAS, LCP1, LEPR, LGALS1, LIF, LILRB4, LITAF, LPGAT1, LRR1, LYN, MAP2K6, MAP2K7, MAPK1, MAPK3, MAPK8, MAPKAP1, MCM4, MED17, MMP1, MT1X, MYH4, NCK1, NCOA3, NDUFAF2, NDUFB5, NDUFC1, NDUFC2, NFATC3, NFKBIE, NOTCH4, NOXA1, NPM1, NPPA, NR4A1, NRP2, NUP133, OAZ1, OR10G3, PCBP1, PCBP4, PENK, PGR, PIK3CA, PIK3R1, PIK3R2, PLCG1, PMAIP1, PNLIPRP1, PNPLA2, POLR1C, PPARA, PPP2R1B, PPP2R5E, PPP3R1, PRDX2, PRKACA, PRKACB, PRKCQ, PSMB7, PSMB8, PSMD11, PSMD13, PSME1, PTHLH, PTPRH, RAC1, RAD50, RAP1B, RASGRP4, RETNLB, RGMA, RGS6, RGS9, RHOF, RPL18, RPL30, RPL34, RPL8, RPS10, RPS18, RPTOR, RRAS, RRM1, SCP2, SELP, SHC3, SIN3A, SKP2, SLC26A1, SLC66A2, SLC6A9, SLC7A7, SLC8A2, SNRNP200, SOS1, ST8SIA6, STRADA, SUMF1, SUPT5H, TAB1, TACR3, TAF13, TAT, TFDP1, TG, THBS2, TLR2, TNFRSF4, TPMT, TRIM25, TRIO, TSHZ1, TUBB, UBA1, UBB, UBC, UBE2J1, UBE2J2, UBL3, UGT1A9, VCAN, VEGFA, VTN, WNT11, WNT9B, XDH, YWHAB, ZNF25, ZNF254, ZNF473

Column: 41467_2024_48953_MOESM6_ESM.xlsx-Table_S3-5-Unnamed_69
Genes (254): ABCB9, ABL1, ADGRL1, ADSS2, AGO4, ALDH1B1, ANXA1, AP1S2, APC2, ARAP1, ARSH, ATP5PB, BBC3, BCAT1, BCL10, BCL2, BCL3, BIRC2, C8B, CAB39L, CACNA1B, CACNA1F, CACNA1S, CACNB4, CAMK4, CASP1, CCL25, CCL28, CD200R1, CD276, CD59, CDH13, CEBPB, CEBPD, CHD9, CHKB, CLDN10, CLDN15, CLDN16, COL4A1, CSHL1, CSNK1A1, CTBP1, CTNNA1, CTNNB1, CTRB1, CYCS, CYP2C18, CYP2F1, DCK, DDB2, DHX58, DHX8, DMD, DNM1, DUSP1, DUSP4, DVL1, EDN1, EFCAB13, EIF4EBP1, EIF4G2, ELK1, EMD, EMP1, ENDOD1, EP300, EPB41L2, EPS15, FDXR, FKBP14, FN1, FSHB, FYN, GAB2, GABRA2, GGT1, GIT1, GJA5, GNAI3, GNB4, GNGT2, GNRHR, GP6, GPX1, GSK3B, GSTCD, H2BC17, H2BC21, H3-3B, HDAC9, HEY1, HLA-DRB1, HLA-DRB4, HMGA1, HNRNPA1, HRAS, HSPA5, HSPA6, HSPH1, ICAM1, ICAM3, IDS, IFNA21, IFNG, IFNGR1, IGF1R, IKBKG, IL12A, IL1B, IL3RA, IL6R, INHBA, INPP5B, IQGAP2, ITGB1, ITPR2, ITSN1, JUP, KCNJ11, KCNJ6, KCNT2, KIF2B, KIF3B, KLC3, KRAS, LAMA5, LAMB3, LILRB3, LYN, MAP2K6, MAP2K7, MAPK3, MAPK8, MAX, MCM5, MDM2, MED16, MT-CO2, NCOA1, NDUFAB1, NDUFB4, NDUFC1, NDUFS1, NEDD4L, NEK3, NOS1, NOTCH1, NR4A1, NUMA1, OAZ2, OLR1, OPN1LW, OR10G2, OR10H1, OR10H2, OR2M4, PAFAH1B1, PAICS, PAWR, PDE6C, PDE6D, PDGFC, PDGFD, PDPK1, PEMT, PIK3R3, PIK3R5, PIP5K1C, PKIA, PLA2G1B, PLAU, PLCB2, PLCG1, PLIN1, PLPP1, POLR1D, POM121, PPP2R5D, PPP3R1, PPP3R2, PRDX1, PRKACB, PRKACG, PRKCQ, PSIP1, PSMB1, PSMB5, PSMB8, PSMD10, PSMD12, PSME3, PTPN11, RAC1, RAC2, RAC3, RAPGEF3, RASA1, REC8, RGS7, RGS9, RHOA, RHOB, RHOH, RPL18A, RPL32, RPL38, RPS17, RPS27A, RPS6KA1, RPS6KB2, SELL, SERPING1, SHC1, SHC4, SKA2, SKP1, SLC24A2, SLC39A10, SLC7A5, SLC7A8, SLC8A3, SLTM, SNCA, SOCS3, SOS1, SOS2, SOX9, SPHK2, STRADB, STT3A, STUB1, SULT1A3, TAB2, TACR1, TAF11, THEMIS2, TLR8, TNFRSF6B, TUBB2A, UBA52, UBB, UBC, UBE2J2, UPP2, UST, VAMP2, VCL, VEGFB, VKORC1, WNT6, ZMAT2, ZNF133, ZNF26

Column: 41467_2024_48953_MOESM6_ESM.xlsx-Table_S3-5-Unnamed_70
Genes (257): ACTA2, ADGRL2, ADH7, ADSS2, AGO2, AIFM1, ALDH2, ALMS1, ANAPC10, ANAPC11, AP1M2, APAF1, ARAP2, ARHGAP1, ARHGAP4, ARHGEF2, ARHGEF3, ARIH1, ARRB1, ATP5PB, ATXN3L, B4GALT5, BBC3, BCL2, BID, BIRC3, BRAF, C1GALT1, CACNA1E, CALCR, CAMK2D, CAMK2G, CAMK4, CCL2, CCL27, CCL5, CCR1, CCR5, CCR9, CD14, CD274, CDH15, CDK1, CDK9, CDKN1A, CDKN1B, CENPM, CHI3L2, CHKA, CIITA, CLDN14, CLDN15, COL4A2, COX5A, COX6C, CREB1, CSAD, CSF1R, CSK, CSNK2A2, CSTF3, CTBP2, CTNNA1, CTNNA3, CTNNB1, CTSL, CTSW, CXCL1, CYCS, CYP2J2, DEFB132, DHODH, DHX9, DIABLO, DSN1, DUSP2, DUSP6, DUSP9, DVL2, EDN2, ENAH, ENPP7, EP300, EPHB2, EPS15L1, ERCC3, ESAM, F2, FADS2, FLOT2, FYN, GAB1, GABBR2, GAPDH, GAST, GJA10, GNGT1, GNRH1, GP9, GPBAR1, GRB2, GRPR, GSK3A, GSK3B, H2AC25, H2AZ1, H2BC15, HCRT, HDAC1, HDAC3, HDAC7, HLA-DRB1, HLA-DRB3, HMGA1, HSPB1, HSPD1, HTRA2, ICAM4, ID1, IFNGR2, IKBKE, IKBKG, IL10, IL18, IL1A, IL20RA, IMPA2, IQGAP1, ITGB4, ITPR3, JAK1, JUN, JUP, KCNB1, KCNJ9, KCNMB4, KIF2A, KIF3A, KMT5B, LILRB5, LIMK2, LPCAT2, MAP2K6, MAPK1, MAPK3, MAPK9, MAPKAP1, MBL2, MED19, MFAP5, MGLL, MGST2, MLST8, MMP2, MT-CO1, MT-CYB, MTOR, MYBL2, NCOA6, NDUFB3, NFATC2, NOS2, NRF1, NUDT19, NUP153, NUP62, OGN, OR10H1, OR1L8, P4HB, PCK2, PDE6B, PDGFB, PDZK1IP1, PIK3CB, PIK3R3, PLAU, PLCB2, PLCB3, PLCG1, PMAIP1, PNPLA3, PNPT1, PPP2CB, PPP3CA, PRKACA, PRKACB, PRKCG, PSMB1, PSMB2, PSMB3, PSMB5, PSMD13, PSMD14, PSME1, PTCH2, PTEN, PTGDR2, PTK2B, PTPA, PTPN11, PXN, RAC1, RAC3, RAD9A, RAP1A, RASGRP1, RBPJ, RGS3, RGS7, RHAG, RHOA, RLN1, RPL35, RPL37, RPS12, RPS19, RPS6KA3, RPS6KB1, RPS6KB2, RXFP1, RYR2, SFN, SHC1, SHC2, SLC24A5, SLC7A1, SLC7A6, SLCO4A1, SMARCD3, SMC1B, SNRNP70, SOCS4, SPHK1, SRC, SRP14, SRPRA, STMN1, SUPT4H1, TACR2, TAF12, TAF4B, THEM4, TIMM21, TLR1, TNNI3, TRA, UBB, UBC, UBE2J1, UGT1A8, VAV1, VCL, WNT11, XAB2, ZEB1, ZNF253

Column: 41467_2024_48953_MOESM6_ESM.xlsx-Table_S3-5-Unnamed_71
Genes (254): AAAS, ACAT1, ACTG1, ADH4, AGO3, AKAP13, ALDH3B2, ALDOA, ALKBH1, ALOX15, ANXA1, ARSL, ATG5, ATP5MG, ATP6V1F, B4GALT3, B4GALT6, BAG1, BAG3, BBC3, BID, BLM, BMI1, BRAF, BRK1, C8G, CACNA1D, CACNA1I, CACNG2, CASP8, CASP9, CCL13, CCR1, CCR8, CD19, CD48, CD55, CDH18, CDK4, CDKN1A, CDS2, CENPE, CENPF, CENPN, CES5A, CFD, CHUK, CKS1B, CLCA2, CLDN16, COL11A1, COL11A2, COL21A1, COX6C, CSNK2A1, CTNNA3, CTSK, CTSV, CUL1, CYC1, CYP7A1, DCTN1, DHX15, DLG3, DOHH, DUSP3, DUSP7, DVL3, EIF4A1, ELK4, ERCC1, ERCC6, EXOC8, FASLG, FCGR2A, FFAR1, FLT3, FPR2, FTH1, FYN, GAB1, GABRA1, GATA3, GH1, GMIP, GNAI3, GNAZ, GNB1, GNG11, GNG13, GORASP1, GOSR2, GPR25, GPR83, GSK3A, GSTM5, GTF2H1, H2AC14, H3-3A, HDAC3, HDAC4, HLA-DMA, HLA-DQA2, HLA-DRB1, HMGCS2, HRAS, HSP90AB1, HSPA14, IGF1R, IL1B, IL4, INPP5E, ITGA5, ITGA9, ITGB1, ITPR1, JAK1, JUN, JUNB, KAT2B, KCNH3, KCNJ3, MAP2K6, MAP2K7, MAPK1, MAPK3, MAPK7, MAPK9, MAX, MC3R, MCM6, MCM8, MDM2, MED18, MGST3, MLST8, MPV17, MT-CO3, NCAN, NCK2, NCOA4, NDUFA12, NFATC1, NFKBIA, NFKBIE, NMB, NODAL, NPSR1, NUP43, NUP50, OAZ3, OR10G4, OR10H4, PAX8, PCBP1, PCBP2, PCK1, PDE6C, PDGFA, PDGFD, PIAS1, PIK3CB, PIK3R2, PIK3R5, PKMYT1, PLA2G3, PLAU, PLCB1, PLCB3, PLCG1, PLEC, POLR1A, POLR3GL, POM121, PPP2R5D, PPP3CA, PPP3R1, PRKACA, PRKACB, PRKACG, PRKAR2B, PRKCQ, PSD, PSMA6, PSMB2, PSMB4, PSMB5, PSMB6, PSMD12, PSMF1, PTPA, PTPN11, RAB33B, RAC1, RAC3, RANBP2, RAP1B, RAPGEF1, RBM8A, RGS4, RGS8, RHOC, RHOF, RHOG, RHOH, RNPS1, RPL34, RPL36, RPL37, RPL9, RPS11, RPS27A, RPS6KA2, RPS6KB1, SAE1, SFN, SGO1, SH3GL3, SHC2, SLC22A5, SLC26A3, SLC7A7, SLC7A9, SOCS1, SOS1, SOS2, SP1, SPHK2, SPTAN1, SRC, STAT5A, SULT1A3, SUMF1, SUMF2, TAB1, TBK1, THBS1, THEM4, TLR2, TMBIM6, TRADD, TSHZ2, TSPYL2, TYK2, UBA52, UBB, UBD, UBE2J1, UPP1, VAV2, WAS, XIAP, YWHAB, ZNF493

Column: 41467_2024_48953_MOESM6_ESM.xlsx-Table_S3-5-Unnamed_72
Genes (238): AAAS, AANAT, ABCC8, ABL1, ABR, ADH5, AGO1, ALDH3B1, AMHR2, AMPD1, ANAPC11, ANGPT1, ANXA3, ARHGEF3, ARHGEF9, ARPC4, ARSF, ASNS, ATIC, ATP6V1C1, BAG2, BAK1, BIRC5, BLOC1S4, BMP4, BRAF, CACNA1G, CASP3, CBFB, CCL11, CCL24, CCL5, CCNB1, CCR7, CD3G, CD55, CD63, CDK5RAP2, CDK6, CDK8, CDKN1A, CDKN1B, CDS1, CEBPD, CENPO, CHAT, CHI3L1, CLDN14, COL4A4, COL6A5, CRB3, CS, CTBP1, CTNNA1, CTSO, CTSS, CXCL8, CXXC1, CYLD, DCP2, DEFB131A, DHFR, DHX16, DNER, DNM1, DNM1L, DOCK3, DUSP7, DVL1, DYNC2LI1, EDN3, ETFDH, ETS1, F2, FASLG, FBXO5, FCGR2B, FOS, FPR1, FSHR, FYN, GABBR1, GAS6, GMNN, GNB1, GNG10, GNG12, GRPR, GSPT2, GSTM4, H2AX, H2BC9, H3-3B, HBEGF, HLA-DQA1, HLA-DRA, HMGCS1, HRAS, HS3ST3A1, HSP90AB1, HSPA2, IFI35, IFNA21, IKBKB, ITGB3, ITGB6, ITGB7, ITPR2, JAK1, JAK2, JUN, KCNH4, KCNJ1, KITLG, KRAS, LAMA1, LAMA3, LAMA4, MAP1LC3A, MAP2K7, MAPK1, MAPK3, MAPK8, MAPK9, MAX, MCM7, MDM2, MED13, MED17, MLC1, MLST8, MLYCD, MNAT1, MRPL13, MS4A4A, MYLK, NAT14, NDUFA13, NDUFB2, NDUFS8, NELFCD, NFATC4, NOTCH2, NPM1, NUP54, OR10H3, OR1L6, ORC6, OTUD7B, P2RY11, PARVB, PAWR, PCF11, PDE1C, PDE6A, PDE6B, PDPK1, PIK3CA, PIK3CB, PIK3CG, PIK3R2, PIK3R3, PIP5K1A, PKIG, PKLR, PKMYT1, PLCB1, PLCG1, PLCG2, POLR1B, PPP3CB, PRKACA, PRKACG, PRKAR2A, PRKAR2B, PSENEN, PSMA7, PSMB6, PSMD14, PTPN11, RAC1, RANBP2, RAP1A, RGMB, RGS1, RGS5, RHOD, RICTOR, RPL36, RPL37, RPL39, RPL41, RPL9, RPS14, SEC23A, SHANK2, SHC1, SHH, SKP1, SLC22A4, SLC22A8, SLC24A4, SLC25A4, SLC7A5, SLC7A8, SMAD7, SMC1A, SMO, SMUG1, SOCS2, SOS1, SOS2, SPHK1, SRC, STAT5A, SUMF2, SYCP3, TAF10, TFRC, TP53BP2, TRIM25, TUBA1A, UBB, UBC, UBE2J2, UGDH, UGT1A7, VAV1, VAV3, VEGFC, WASL, WNT1, WNT8B, WWP1, YWHAB, ZNF250, ZNF28, ZNF655

Column: 41467_2024_48953_MOESM6_ESM.xlsx-Table_S3-5-Unnamed_73
Genes (230): ABCC10, ABL1, ADM, ALDH6A1, ANAPC13, AP2A2, AP2B1, APAF1, ARHGEF6, ARHGEF9, ARSD, ATF4, ATP5PF, ATP6V1H, AUH, B4GALT4, CA2, CACNA1H, CACNG1, CACNG3, CAMK2G, CASP10, CCDC12, CCL23, CCL3, CCNB3, CCR5, CCR6, CD28, CD3E, CDKN1A, CEP41, CLCF1, CLDN15, COL3A1, COL4A6, COL8A2, CORO1A, COX7C, CTNNB1, CTSG, CTSH, CTSK, CUL1, CXCL1, CXCL8, CYP2B6, CYP4A11, DCTN1, DDB1, DEFB130A, DLAT, DLG4, DNM2, DUSP4, DVL2, EIF2AK3, EP300, F11R, F7, FABP4, FGF4, FN1, GABRB3, GCGR, GMIP, GNAI1, GNB3, GNG11, GPR22, GRB2, GSTM1, GSTT2, H2BC12, H2BW1, HCST, HDAC1, HDAC2, HLA-DQB1, HRG, HSP90AB1, HSPA13, ICOSLG, ID3, IER2, IFI30, IFIT2, IFNB1, IKBKG, IL1A, IL6, INPP5K, IPO5, ITGB1, ITGB3, ITPR3, JAK2, JUNB, KCNB1, KCNH5, KCNMB1, KIFAP3, LAMA2, LAT2, LPCAT1, LPGAT1, LPL, LRPAP1, MAP1LC3C, MAPK1, MAPK6, MAPK8, MAPK9, MAPKAP1, MC3R, MCHR2, MCM10, MCM2, MDH2, MDM2, MED12, MED16, MFSD8, MYH9, NCOR1, NDE1, NDUFB2, NDUFS7, NELFA, NFAT5, NFATC3, NFATC4, NFKB1, NFKBIE, NLK, NMB, NME3, NOS2, OR10H5, OR1L4, ORC5, PARVA, PAX6, PDE1B, PI4KB, PIGC, PIK3CA, PIK3CG, PIK3R2, PLCG1, PLCG2, PLCZ1, PLD2, PLPP2, POLR1C, PPP2CA, PPP2R5A, PPP3CC, PRDX1, PRKACB, PRKAR2A, PRKCD, PRKCSH, PSMA4, PSMB1, PSMB3, PSMF1, PTPRC, RAC1, RAC2, RANBP1, RANBP2, RAPGEF1, RASA1, RBL1, RGS2, RGS6, RGS8, RHOA, RHOB, RHOG, RHOT1, RPL38, RPL39, RPS13, RRM2B, RYR3, SET, SH3GL2, SHC1, SKP2, SLC26A2, SLC26A4, SLC44A4, SLC47A1, SLC7A6, SOCS7, SORBS1, SOS2, SPARC, SPHK1, SRF, SSRP1, STAT1, SUMF1, TAOK1, TFRC, THY1, TINF2, TMEM106A, TMSB4X, TNFAIP3, TNNI1, TNRC6A, TP63, TPR, TRIB3, TSHZ3, TUBA1A, TXNDC5, UBC, UBE2J2, UQCRB, USP9X, VAV1, WNT2, XDH, YWHAB, ZNF20, ZNF492

Column: 41467_2024_48953_MOESM6_ESM.xlsx-Table_S3-5-Unnamed_74
Genes (225): ABL1, ADORA2B, AGO4, AMPD2, ANP32A, AP1M1, AP1S3, AP2B1, AP2M1, APBB1IP, ARHGEF6, ARHGEF7, ARPC2, ATF5, ATG7, ATIC, ATP5PF, ATP6V0A1, B4GALT1, BAG3, BCAR1, BMP3, BRAF, C1QBP, CACNA1S, CACNG4, CAMK2A, CAMK2G, CASP10, CASP3, CASP8, CCL2, CCL22, CCR5, CD14, CD1E, CD247, CD27, CD28, CD3D, CD47, CDC42, CDK4, CENPP, CFLAR, CHRD, CLDN12, CLDN14, CLDN19, COL17A1, COL3A1, COL4A1, COL4A6, CSTF3, CTNNA3, CTNNB1, CTSO, CUL7, CYP2A13, DIABLO, DUSP7, DVL3, EDEM1, EIF2AK3, ELK1, ESPL1, ETS2, F2, F9, FGF7, FPR1, FPR2, GAS1, GHRH, GIPR, GLYAT, GNAI2, GNB3, GNG10, GPR20, GPRC5B, GSTM5, GSTP1, GTF2H2, GUCY1B1, HAO1, HAPLN1, HDAC11, HERPUD1, HRAS, HTR4, IFI30, IFNG, IFNGR1, IKBKB, IKBKG, IL1B, IL5RA, ITGAM, ITGAV, ITGB5, ITPR2, IZUMO1R, JAK1, KAT2B, KCNB2, KCNH6, KCNJ2, KIF2C, LAMA1, LAMA5, LMAN1, MAP1LC3B, MAP2K6, MAP3K13, MAPK1, MAPK3, MAPK8, MAPKAP1, MCM3, MDH1, MDM2, MED19, MLST8, MNAT1, MRC1, MT-CO2, MYLK, NDUFA10, NDUFB1, NDUFB9, NDUFS6, NFATC2, NFKBIB, NFKBIE, NFYA, NOS2, NPY5R, OR1L3, ORC2, ORC6, PDE1A, PDE3B, PI4KA, PIGF, PIK3CB, PIP5K1B, PKLR, PLA2G1B, PLA2G2E, PLA2G5, PLCB4, PLCG1, PLD1, PLD2, POLR1D, PPP2R1B, PPP2R5D, PRIM2, PRKACG, PSMA5, PSMB3, PSMB4, PSMB8, PSMF1, PTCH1, PTPRC, RAB7B, RAC1, RAD51, RAP1B, RAPGEF4, RBM17, RGS3, RHOD, RHOT2, RIPK3, RNF14, RPA2, RPL7, RPL7A, RPS10, RPS27A, RRAS2, RXFP3, SEC31A, SERPINB4, SF3A2, SFN, SHC1, SKP1, SLC10A1, SLC20A2, SLC22A7, SLC2A1, SLC2A4, SLC44A5, SLCO4A1, SMAD6, SNRNP70, SOCS3, SOCS5, SOS1, SOX21, STAT5A, SUMF2, SUMO2, SYCP2, THBS1, TLR2, TMSB4Y, TNFRSF11B, TNRC6B, TRIM28, TXNRD1, UGT2A1, VAV1, VAV2, VEGFA, WDR1, WIPI1, WNT3, XPO1, ZNF385A, ZNF490

Column: 41467_2024_48953_MOESM6_ESM.xlsx-Table_S3-5-Unnamed_75
Genes (221): ACTG2, ADD1, ADORA2A, AGO2, AIRE, ALDH3B2, AP2A1, APOA2, ARAP1, ARHGEF7, ARTN, ATP5ME, ATP6V1C2, ATXN7, B3GNT9, B4GALT2, BAK1, BDP1, BGLAP, BRAF, CACNG2, CACNG5, CASP9, CCKAR, CCL21, CCL23, CCNB2, CCNG2, CCR4, CD1E, CD40, CDCA7, CDK2, CDKN1A, CDSN, CENPQ, CLDN11, CLDN19, CLTC, COL10A1, COL11A2, COL4A3, COX7B, CRHR1, CRK, CRLF2, CTBP1, CTBP2, CTSF, CX3CL1, CYP3A43, DAPK1, DLX5, DNM3, DOCK2, DUSP7, EDIL3, EIF4EBP1, ERBB2, EXOC4, FADD, FPR2, FYN, GABRA6, GABRB2, GANAB, GATA1, GJA8, GNA12, GNAI3, GNB2, GNG11, GNG13, GPR4, GPRC5A, GPX1, GRB7, GRM1, GSPT2, GSTM3, GTF2H1, GTF2H3, H2BC11, HACL1, HELZ2, HLA-DQB1, HLA-DRA, HLCS, HRAS, ICAM1, IFIT1, IKBKE, IL1B, IRF5, ITCH, ITGA8, ITGB4, ITPKB, ITPR2, JUN, JUNB, KCNK10, KCNMB2, LAMA1, LAMA4, LIMS3, LIPF, MAD1L1, MAP2K6, MAPK1, MAPK3, MAPK4, MAPK8, MAPK9, MAX, MED18, MGLL, MGST1, MTERF1, MYBL2, MYO18A, NCBP2, NCOR1, NCOR2, NDUFA11, NDUFB1, NDUFC2, NDUFS5, NLK, NME4, NR2E1, NRG1, OR1L1, ORC1, ORC5, P4HA1, PALM2AKAP2, PCBP2, PDE2A, PDE3B, PDE6A, PDGFC, PGAM1, PGM2, PHGDH, PHLPP1, PIK3CB, PIK3R3, PIK3R6, PITPNB, PLA2G6, PLCG1, PLD1, PLEK, PLPP3, POLR1E, PPP1R12A, PPP2R1B, PPP2R2D, PPP2R5B, PPP3R1, PRIM1, PRKACA, PRKACB, PRKACG, PRKCE, PSAP, PSMA2, PSMA8, PSMB4, PSMB5, PSMD11, PSMF1, PTH1R, PXN, RAC2, RAC3, RAD52, RASGRP2, RHOB, RPA3, RPL13A, RPL38, RPL8, SCP2, SEC31A, SEC61A1, SEC63, SERPINA1, SERPINB2, SF3A3, SHC3, SKP1, SLC43A1, SLC44A2, SLC47A2, SLC4A2, SLC7A7, SLC7A9, SMAD9, SOCS1, SOS1, STAT1, STAT5A, TBP, TBXT, THBS1, TLL2, TLR9, TNRC6C, TTF1, TUBB2B, UBB, VAV2, VAV3, WNT1, WNT4, WNT8B, WNT9A, YWHAG, YWHAQ

Column: 41467_2024_48953_MOESM6_ESM.xlsx-Table_S3-5-Unnamed_76
Genes (219): AAAS, ABCD1, ACHE, ACVR1C, AGO3, ALDH3B1, AMPD3, AP1S2, APOA5, ARHGEF1, ATG5, ATG7, ATP5ME, ATP5PO, ATP6V0A2, B3GNT8, BLM, BNIP3, BRAF, BUB3, CACNG6, CAMK2B, CASP2, CASP7, CAV1, CAVIN1, CCL20, CCL21, CCL22, CCL28, CCR3, CD151, CD1B, CD28, CD3E, CDK1, CDK2, CDKN1B, CENPE, CLDN10, CLDN18, CLDN19, CLIC6, CMPK2, COL4A2, CRK, CTSE, CUL5, CXCL8, CYP4A11, DUSP5, DUSP9, ENO1, EP300, ERBB3, ERCC4, ETFA, F13A1, FPR1, FPR3, FSHR, FXYD2, FYN, GABRA5, GATA3, GHRHR, GNA13, GNAI1, GNB5, GNG12, GNGT2, GPR21, GSTT1, GTF2H2, GTF2H4, H2BC3, HAP1, HDAC2, HLA-DMB, HLA-DQB1, HRAS, HRH1, HSPA6, ICAM1, IDS, IFNA21, IFNGR1, IFNGR2, ITGAL, ITGAM, ITGB2, ITGB3, ITPR1, ITPR3, JAK2, JUP, KAT2A, KCNH7, KCNK12, KCNMB3, KRT19, LPAR1, LPCAT2, LPO, LYN, MAN2A2, MAP2K7, MAPK1, MAPK7, MAPK8, MAPK9, MED13, MED15, MED31, MKNK1, MT-CO1, MT3, MYBL2, MYLK2, NCOR2, NCR2, NDUFB8, NDUFC1, NDUFS4, NEDD4L, NFATC1, NPPA, NQO1, NUMB, NUP62, OPRD1, OR5T3, ORC2, ORC4, OS9, OXTR, P2RY10, PCM1, PDE3A, PDGFB, PECAM1, PGAM2, PGM1, PIGB, PIK3CA, PIK3CB, PIK3R2, PIK3R3, PIP5K1C, PLCG1, PLCG2, POT1, PPAT, PPP1R12B, PPP2R2C, PRKACG, PRKAR2B, PRMT2, PSMA8, PSMB1, PSMB2, PSMD10, PSMD11, PTDSS2, PTEN, PTGS2, PTPRA, PTPRE, RAB11A, RAC1, RAC2, RAC3, RALGDS, RANBP2, RAP1B, RAPGEF1, RGS4, RHOB, RHOC, RIPK1, RPA1, RPL8, RPS12, RPS3A, RPS6KA5, RPS6KB2, RRAD, RTN4, SALL4, SDC3, SERP1, SERPINB2, SERPINB3, SHC3, SHC4, SIL1, SLC22A6, SLC24A1, SLC44A3, SLC7A8, SOX3, SP1, SPC25, SPO11, STAT1, TCF7L2, TGFB1I1, THBS3, TLL1, TLR1, TNS1, TRPC1, UBB, UCHL5, VPS37D, WNT2, XPO1, YWHAG, ZNF248

Column: 41467_2024_48953_MOESM6_ESM.xlsx-Table_S3-5-Unnamed_77
Genes (221): AAAS, AADAT, ABCD2, ADRB2, AGO1, AKT1S1, AMPH, ARAP2, ARG1, ATP5F1C, ATP5F1D, ATP5PB, ATP5PO, B3GNT7, B4GALT1, BAK1, BCAR3, BGN, BUB1, CACNG3, CALCA, CCL2, CCL20, CCL21, CCL8, CCNB1, CCNG1, CD1A, CD200R1, CD24, CD28, CD38, CD3D, CDC40, CDIPT, CDKN1A, CDKN2A, CENPT, CLDN17, CLTA, CLTC, CMPK1, COL11A1, COL4A5, CSF2RA, CSNK2A1, CSTF2, CTNNB1, CTSB, CTSH, CTSL, CUL3, CYC1, CYLD, CYP11B2, CYP26A1, CYP46A1, CYP7B1, DEPTOR, DNAJC3, DYNC1I2, EDN2, EDNRA, EP300, ERCC5, FN1, FPR1, FYN, GABRA4, GABRB1, GABRB3, GH1, GJA1, GJA9, GNAI2, GNAS, GNB4, GNG12, GNGT1, GNRHR, GRK6, GRM1, GSK3B, H2BC1, H2BC5, H3C1, HDAC10, HLA-DQB1, HLA-DQB2, HRAS, HSPA8, HSPD1, HTN1, ICAM1, IER3, IFNA21, IL18R1, IRF3, IRS1, ITGA5, ITGB1, ITGB2, ITGB3, ITPR1, JUN, KCNH8, KCNK13, KCNS3, KIR2DL1, LAMA3, LIMK2, MAPK1, MAPK3, MAPK6, MAPK8, MBL2, MED12, MED14, MED30, METTL3, MFAP2, MGAT5, MMP12, MRC2, NCR3, NDUFB7, NDUFS3, NDUFS4, NFIL3, NME5, NPPB, NR2E3, NR3C1, NUP37, OR5T2, ORC1, ORC3, P2RY13, PACS1, PCOLCE2, PDE2A, PDE3B, PECAM1, PIGA, PIK3C3, PIK3CA, PIK3CB, PIK3CD, PLA2G2F, PLA2G3, PLCB2, PLCB4, PLCG2, PPP1R10, PPP2CA, PPP3R1, PPP3R2, PRKACA, PRKACB, PRKAG2, PRKAR2A, PRPF19, PSMA3, PSMB1, PSMB2, PSMB6, PSMB7, PSMD10, PSMD13, PTDSS1, PTEN, PTH1R, PTK2, PTPRF, RAB11B, RAC1, RAPGEF3, REL, RFK, RHOC, RICTOR, RNGTT, RPS11, RPS16, RPS27A, RPS6KA4, RPS6KA6, RPS6KC1, SAMD4A, SDC4, SEC62, SHC1, SKP1, SLC22A1, SLC43A2, SLC44A1, SLC44A4, SLC7A9, SOCS3, STAT2, STAT3, SYCP1, TCF7L1, TENM2, THBS2, THBS3, TNFAIP6, TNFRSF21, TSPAN7, UGT1A6, VPS37B, WASF2, WNT3, WNT8A, WNT9B, XCL1, YWHAE, YWHAG, YWHAQ, ZEB1, ZNF486

Column: 41467_2024_48953_MOESM6_ESM.xlsx-Table_S3-5-Unnamed_78
Genes (217): ACAA1, ACTG1, ADGRD1, ADRB1, AKT1S1, ARF6, ARG1, ARG2, ATP5F1B, ATP5F1D, AVPR2, B3GNT6, BAK1, BARD1, BBOX1, BCL2, BRAF, CANT1, CASP3, CASP9, CBX5, CCL27, CCL7, CCNB1, CD1D, CD27, CD3G, CD55, CDC7, CDK1, CDK8, CDKN2A, CENPE, CEP70, CHAT, CLDN16, CLDN18, CLTA, COL4A4, COL6A6, COX6C, CREG1, CSH1, CSK, CST5, CSTF1, CSTF2, CTNNB1, CTSD, CTSG, CTSS, CUL2, CYC1, CYP11B1, DFFB, DNAJC3, DUSP1, DUSP6, DUSP7, ECSIT, EEF1B2, EIF4E, ELK1, EP300, ERCC2, ETFB, F2RL1, FCGR2C, FHL2, FPR3, GAB2, GABRB2, GALNTL6, GNAI3, GNAO1, GNB4, GPAT2, GRIK4, GRK2, GTF2H3, H2BC14, H2BC17, H2BC9, HLA-DPA1, HMMR, HNMT, HTR7, IFIT3, IFNGR2, IGF2BP1, IL6, IRAK2, ITGB1, ITPR1, JAK1, KCNK13, KCNMB4, KIT, KLK6, LAMA1, LTBP1, MAN1C1, MAP4K4, MAPK1, MAPK3, MAPRE1, MAPT, MAT2A, MED11, MED15, MMP9, MTOR, MYBL2, MYH6, NCBP1, NCK1, NCOR2, NDUFB6, NDUFS2, NDUFS3, NEU1, NFYA, NME6, OR10H2, OR5T1, ORC4, P2RY14, P4HA2, PAG1, PARP1, PDE3A, PDGFB, PDK1, PIAS2, PIK3CB, PIK3CD, PIK3R2, PLA2G12A, PLA2G2C, PLCB3, PLCG2, PMAIP1, PPP2CA, PPP4R3B, PRDX3, PRKACA, PRKACB, PRKACG, PRKAG3, PRKCA, PRL, PSMA1, PSMA6, PSMB2, PSMB8, PSMD12, PSMD13, PSMF1, PTPRF, RAC1, RAC2, RAP1A, RAPGEF1, RAPGEF3, RGS1, RHOQ, RPL37A, RPS14, RPS15, RPS27A, RPS6KA3, RPS6KA6, RTN4R, SEC31A, SELPLG, SFTPD, SHC2, SHC4, SHH, SIKE1, SIN3B, SKA1, SKP1, SKP2, SLC22A3, SLC35G6, SLC44A5, SLC4A1, SLC7A11, SOCS5, SOS1, SOX4, SPTAN1, SPTBN4, SRP9, STAT3, STAT5A, SULT1B1, TAF1, TAF13, TLR9, TNFAIP3, TNFRSF11A, TSPAN8, UGT1A5, VAMP2, VAV1, VAV3, VDR, VEGFA, VTN, WNT4, WNT7A, YWHAB, YWHAE, YWHAH, ZNF23

Column: 41467_2024_48953_MOESM6_ESM.xlsx-Table_S3-5-Unnamed_79
Genes (212): ADM, ADORA2A, ADRB2, AKAP13, ANGPTL4, ANPEP, APEX1, APPL1, ARF3, ARG2, ATM, ATP2A2, ATP5PD, B3GNT5, B3GNT7, BMF, CACNG4, CAMK4, CASP9, CBL, CCL20, CCL5, CCNB1, CD1C, CD40, CEACAM1, CEPT1, CLDN17, CLDN18, CLTCL1, COL11A2, COL19A1, COX5B, CPE, CRH, CST4, CTSF, CUL1, CYP2C19, DECR2, DEDD, DPYS, DUSP3, DUSP5, DUSP8, ECSIT, EIF4B, ENTR1, ERBB4, EXOC3, F2RL2, FADD, FBXO5, GABRB1, GIPR, GIT1, GJA4, GNG13, GPRC5B, GRIN2A, GRSF1, GTF2H1, GTF2H4, H2AC18, H2AC19, H2BC13, H2BC15, H3-3A, HELLS, HRAS, HS2ST1, HSPA2, HSPB1, HTR7, ICAM2, IER3, IL2, INPP5J, IRAK3, ITGA6, ITGAV, ITGB3BP, ITGB4, ITPR2, JAK2, JUN, KCNK15, KCNK16, KIR2DL2, KLKB1, KLRC1, KRAS, KRT14, LDHB, LPCAT1, LPIN1, LYN, MAP2K6, MAP2K7, MAPK1, MAPK7, MAPK8, MDM2, MED10, MED14, MEF2C, MT-CO2, MT2A, MTOR, NAB1, NCK2, NCOR1, NDUFS1, NDUFS2, NEDD4, NEDD4L, NELFE, NME1, NOS1, NUDT21, NUMB, OPN1LW, OR10H1, OR6V1, ORC3, P2RY12, PAPOLA, PCSK6, PDGFA, PDPK1, PGM3, PI4KB, PIGL, PIK3CA, PIK3R2, PLA2G12B, PLA2G2D, PLCB1, PLCG1, PMAIP1, POLE, PRKACG, PRKAR2B, PRL, PROC, PSMA7, PSMB4, PSMB5, PSMD14, PTEN, PTGS2, PTPN11, PTPRA, PXDN, RAC1, RANBP1, RAP1B, RAPGEF3, RAPGEF4, RGS9, RHOQ, RPA2, RPS13, RPS15, RPS18, RXFP1, SCN9A, SEC13, SEC31A, SERPINB1, SFN, SH3GL2, SHC1, SIN3A, SLC20A1, SLC25A4, SLC2A1, SLC7A1, SOCS3, SPTBN2, SPTBN5, SRC, STAT1, STAT3, STAT4, STAT5A, TCF7L2, THBS1, THBS2, THBS4, TLR8, TNFAIP3, TNFRSF1A, TSPAN5, TUBA1C, TUBB, UBA7, UGDH, UGT1A4, UPF2, VAV2, VEGFB, VHL, VPS37C, WAS, WNT7B, WNT8A, YWHAB, YWHAE, YWHAH, ZNF25, ZNF35

Column: 41467_2024_48953_MOESM6_ESM.xlsx-Table_S3-5-Unnamed_80
Genes (207): ADRB3, AP2M1, ARF1, ARF6, ARG1, ARPC1B, ATP2B4, ATP5F1B, ATP5F1E, ATP5MC1, AVP, B3GNT4, BMP2, C1QC, CACNA1S, CACNB1, CACNG5, CASP8, CD1B, CD22, CDC42, CDC5L, CDC6, CDIPT, CDK1, CDK5RAP2, CFHR3, CITED4, CLDN15, CLDN17, CLTC, COL17A1, COX4I2, CPT2, CST3, CSTF1, CTSE, CTSK, CUL1, CXCL2, CYCS, CYP19A1, CYP26A1, CYP3A4, DEPDC7, DFFA, DGAT2, DIABLO, DSE, DUSP1, EFCAB6, EIF3A, EP300, EPS15, ERBB2, ERCC2, ERCC3, EXOC5, F11R, FJX1, FN1, FOS, FPR2, FUS, GAB1, GAL, GLP1R, GNA14, GNG12, GPR132, GRM5, GSN, H2AB1, H2BC12, H2BC3, HCK, HCRT, HCST, HLA-DPB1, HLA-DQA2, HLA-DQB1, HMGB1, HRAS, IBSP, IKBIP, IL11RA, IL1B, INS, IRAK1, IRF7, ITGA2, ITGB6, ITPK1, ITPKB, ITPR2, ITPR3, JUN, KALRN, KCNK17, KIR2DL3, KITLG, KL, KLRC2, MAP2K7, MAPK1, MAPK3, MAPK6, MCCC1, MGAT2, MGLL, MT-CYB, MYCBP, MYH7, NCOR2, NCR1, NME1-NME2, NME2, NUP107, OCLN, OR10G7, OR10H4, OR4S2, P4HA2, PDE6B, PDGFA, PI4KA, PIGK, PIK3CD, PIK3CG, PLA2G2A, PLA2G5, POMC, PPARG, PPP3R2, PPP4R3A, PRIM2, PRKACB, PRKAG1, PRMT1, PSMB1, PSMB5, PSMB6, PSMF1, PTEN, RAC2, RAMP1, RAPGEF1, RAPGEF4, RAPGEF5, RASGRP1, RGS2, RGS7, RHOJ, RIPK1, RPA3, RPL36A, RPS17, RPS18, RPS27A, RPS6KA1, RPS6KB2, RPS6KC1, RSL1D1, RXFP2, SEC31B, SEH1L, SERPINB9, SFN, SFPQ, SH3GL2, SHC3, SIN3A, SIRPG, SLC22A2, SLC44A2, SLC4A2, SLC7A1, SLC7A10, SOCS1, SOCS4, SPC24, STAT1, STAT2, SULT1A3, SYNE1, TAF11, TCF7L1, THBS4, TIMP1, TMEM37, TNFRSF11A, TNFSF10, TOP2A, TP63, TPR, TSPAN6, TWIST1, UBA52, UBE2G2, UGT1A3, UPF2, VAV3, VPS37A, XCL1, YWHAB, ZNF26, ZNF485

Column: 41467_2024_48953_MOESM6_ESM.xlsx-Table_S3-5-Unnamed_81
Genes (203): ABL1, ACP5, ADAM19, ADGRL3, ADM, ALCAM, AP1M2, AP2A2, ARF1, ATP2B3, ATRIP, B3GNT3, BCAR1, BDKRB1, BID, BLNK, BRCA1, BUB3, C1QB, CACNG6, CAMK4, CANX, CASP7, CD1A, CD22, CD3E, CD40, CD44, CDC45, CDKN2A, CENPE, CEP72, CFHR2, CGA, CHAD, CHUK, CKS1B, CLDN14, CLDN23, CLTA, COL15A1, CTSD, CXCL1, CYCS, CYP11B2, CYP2C18, CYP4A11, DMAC2L, DUSP4, DUSP6, DYNLL1, EP300, ERBB3, ERCC3, ERCC6L, ERCC8, ETS2, EXOC4, EXOC5, FCER1G, FGF2, FPR3, GAB1, GAB2, GALNTL5, GAS6, GHRL, GJA1, GJA3, GNA15, GPR176, GRIA2, GRIK5, GSC, GSK3B, GTF2H2, H2AC18, H2AC20, H2BC11, IBSP, IDS, IFNG, IGF1R, IKBKB, IKBKG, IL1A, IL2, IL6, IRAK4, ITGB3, ITGB3BP, ITGB5, ITK, ITPR3, KAT5, KCNK16, KCNK18, KLHL13, KRT18, KYNU, LPIN1, LYPLA2, MAN2A1, MAP4K2, MAP4K5, MAPK9, MAPT, MCCC2, MED11, MGLL, MMP2, MYH8, NCAN, NCBP2, NCK1, NDUFB5, NDUFS1, NFYA, NNT, NOS2, NPSR1, OR10G6, OR10H3, OR4S1, PAPOLA, PAWR, PAX8, PCSK5, PDE11A, PDGFRB, PDPK1, PHB1, PIK3R5, PKLR, PLA2G6, PLCB4, PLCG1, PLCG2, PLG, POLA1, PPP2CB, PRIM1, PRKACA, PRKACG, PRL, PRPF40B, PSEN1, PSMA6, PSMD12, PSMF1, PTPN12, RAC1, RAP1GAP, RAPGEF1, RASGRF1, RBPJ, REL, RHOJ, RPA1, RPL3L, RPS15A, RPS17, RPS27A, RPS6KA3, RPS6KB1, SAA1, SEC13, SEL1L, SERPINB6, SHC1, SKP1, SLC41A1, SLC4A3, SLC7A2, SNAP25, SNAPIN, SOCS2, SOX2, STAT4, SUMO1, SYN3, SYNE2, TACR3, TAF12, TFDP1, TIMP3, TLR7, TLR9, TPR, TRIB3, TTN, TUBB2A, UBC, UBE2G1, UGT1A9, UPF1, UQCRFS1, UQCRH, VAV1, VSNL1, WASL, WNT7A, YWHAB

Column: 41467_2024_48953_MOESM6_ESM.xlsx-Table_S3-5-Unnamed_82
Genes (199): AATF, ACHE, ACTC1, ADRB1, AGMAT, ANAPC10, ANXA1, AOX1, AP2A1, APAF1, AREG, ARF1, ARF6, ARHGEF1, ARHGEF4, ARHGEF5, ATP2B2, ATR, B3GNT2, B3GNT3, BCAP31, BCAR1, BCR, BGN, BRAF, BRS3, C1QA, CASP10, CCL2, CD36, CD44, CDCA8, CEBPB, CLDN19, CLDN22, CNTNAP2, COL11A1, COX4I1, COX7C, CST2, CTSC, CTSH, CXCR2, CYC1, CYP11B1, CYP2F1, DGAT1, DTX1, DYNC1I1, EP300, EPS15L1, ETS1, EXOC4, EXOC7, F11R, FPR1, FURIN, GJA1, GPR39, GRIA3, GRK1, GTF2H1, GTF2H3, H2AB2, H2BC14, H2BC5, HCST, HGS, HLA-DMA, HRG, HSP90AA1, ID2, IGSF5, IL17F, IL1B, IRF2, ITGAV, ITGAX, ITGB4, ITPR1, KAT5, KCNK17, KCNQ1, KIR2DL4, KIT, KLHL9, KRT13, LDHA, LPAR1, LRRK2, MAP2K6, MAP4K3, MAPK1, MAPK4, MAPK7, MAPK8, MCM10, MED10, MEF2C, MGAT3, MLKL, MT-CYB, NCBP1, NDUFS8, NEK2, NELFB, NFKBIB, NT5C1A, NUDT2, OR10G9, OR10H5, PAG1, PCCB, PDE6A, PDGFRA, PDPK1, PHLPP1, PIGN, PIK3CG, PIK3R3, PLA2G10, PLA2G6, PLB1, PLCB4, PLCG2, PPP2R1B, PPP2R3A, PRKACA, PRKACB, PRKACG, PRKAR2B, PRPF40A, PSEN2, PSMA4, PSMA6, PSMA7, PSMB2, PSMB3, PSMB6, PTPN11, RAD51C, RAMP2, RAPGEF1, RAPGEF3, RAPGEF4, RARB, RASGRP3, RBL2, RGR, RGS8, RIPK2, RIPK3, RPA2, RPS19, RPS27A, RPS6KA2, RPS6KA3, SAA1, SEC13, SEMA4A, SHC1, SHC2, SHH, SKA2, SKP1, SLC25A4, SLC2A2, SLC44A3, SLC4A4, SLC7A3, SLC7A5, SMC3, SNIP1, SOS1, STAT3, STIP1, SULT1A2, SYN2, TACR1, TAF9, TAX1BP1, TCEA1, TLR2, TLR4, TNFAIP2, TNFRSF11B, TOM1, TPO, TSPAN3, TTN, TUBA1B, UBB, UBE2G1, VAV1, VAV2, YWHAZ, ZMYND11, ZNF28, ZNF484

Column: 41467_2024_48953_MOESM6_ESM.xlsx-Table_S3-5-Unnamed_83
Genes (196): ABL1, ABL2, ACTA2, ADRB1, AMPD3, AP4S1, APOB, ARF1, ARF3, ATP5PD, B3GNT2, BAG1, BECN1, BMP1, BRAF, CALR, CAMK2D, CAMK4, CAP1, CASP1, CASP3, CAV1, CCDC6, CCL4, CD38, CD3D, CD40, CDK5, CDKN1B, CEP152, CHUK, CLDN18, CLDN20, COL11A2, COL4A1, CPLX1, CRHR1, CST1, CTSC, CX3CL1, CYP19A1, DBNL, DCN, DCT, DTX2, DUSP4, DYNLL1, EIF2AK2, EIF3A, EP300, EPHB2, ERCC6, EXOC6, FBXO43, FCER2, FCGR1A, FCGR2A, FLVCR1, FMOD, FOS, FPR2, GAB1, GJA5, GNA11, GNG11, GRK1, GRM8, GSK3B, GSTO2, GTF2H4, H2BC13, H2BC17, H3C1, HCRT, HCST, HDAC9, HELZ2, HSPA6, HSPA8, HSPG2, ID4, IFNB1, IKBKB, IKBKE, IL17C, IL1A, IL3RA, IL5, IQGAP1, IRF1, ITCH, ITGAM, ITGB3, ITGB8, JMJD7-PLA2G4B, JUN, KCNJ5, KCNK18, KCNQ2, LCP2, MAGOHB, MAPK1, MAPK3, MC2R, ME1, MIS12, MRAS, MTERF1, MTOR, NCBP2, NCK2, NDUFA9, NDUFB4, NDUFB9, NFKBIB, NLGN2, NOS2, NPB, NR4A1, NUP133, NUP62, OPRM1, OR10G8, ORC6, P2RY13, PAOX, PCCA, PCSK1, PDK1, PIGC, PIGM, PIK3CD, PIK3CG, PIK3R5, PIM1, PLCB2, PLXNC1, POLA2, POLD4, PPARD, PPP1CA, PPP3CA, PRKACB, PSMA4, PSMA5, PSMA6, PSMA7, PSMB4, PSMD14, PTDSS2, PTH1R, RAB22A, RAP1A, RAPGEF4, RASGRF2, RCC1, RGS5, RHOBTB1, RHOV, ROS1, RPA3, RPL37, RPS27A, RPS6KA2, RPS6KB2, SCTR, SEC31A, SHC2, SKP2, SLC22A15, SLC2A3, SLC44A1, SLC4A5, SLC8A1, SNW1, SOCS3, SOS1, SOX18, SPRY4, STAT1, STAT3, STAT5A, SULT1A1, SYCE2, SYN1, TAF10, TCEA1, TLR6, TLR8, TMSB4X, TNFRSF11B, UBC, UGT1A8, VAV3, ZBTB33, ZNF483
